Source: Rummagene, which extracts columns of genes from supplementary tables. Genes are given as human symbols even where the study used another organism, and not in the table's order.

Genes (19): RPS16, RPS20, RPS24, RPS17, RPS23, RPS5, RPS15, RPS29, RPS27, RPS26, PSMD1, RPS13, RPS28, RPS19, RPS21, FAU, RPS25, RPS18, HTR1E
Column: 41598_2024_76790_MOESM1_ESM.docx-0-Reference

Paper: PMC11555217
